Paper: PMC11871282 (part 12 of 14)
Source: Rummagene, which extracts columns of genes from supplementary tables. Genes are given as human symbols even where the study used another organism, and not in the table's order.

Column: 12672_2025_1989_MOESM2_ESM.xlsx-Upregulated_RNAseq-GSE89393
Genes (2149): CDC25B, SLC6A20, C5orf34, OR4S1, MAS1L, RAC3, SPDYC, ARID3A, OR10K2, SERPINF2, TSSK6, RPS5, OR56A5, FCGR1A, SERPINE1, SERPINB5, UTP25, ESM1, OR52K2, SNRPG, UCHL3, BID, SDHAF3, MMP11, FOXA2, MND1, VWA2, LILRA5, LRRC34, SNRPD2, CCNB1, HECW2, POLR1B, ERGIC3, DDX27, RRP9, RINL, CRP, MCUB, PDCD2L, HAMP, KIF24, ZPR1, NDUFB11, GAPDH, CFAP20DC, POLD1, TSPO2, SINHCAF, FBXW12, NSUN5, DIO3, SLC27A5, RPL7A, RAD51AP1, PHLDA1, F10, H3-7, CD72, SYT8, PUS7, KLK6, MYEOV, DKC1, USP17L15, DDX28, PHKG2, UBE2C, SHISA2, XPOT, E2F5, FGF19, OR4X1, LAPTM4B, SOX9, H3C2, IFITM3, CTSH, EEF2KMT, NR0B2, PRR11, CLDN1, P4HA1, HOXB8, MED30, RRP12, E2F8, MARS2, LAGE3, ANGPTL4, SLC38A11, NEK2, FANCI, S100A11, MET, SSUH2, LY6G5C, ZNF683, SERPINH1, IFITM2, OR4C16, BOLA2-SMG1P6, THOC6, NLE1, GNG4, AEN, RPL23A, DNTTIP1, BUB1B-PAK6, CFI, POLE2, HAGHL, DUSP4, TNNI2, CXCL8, H2AC15, KRT10, PSPH, NMB, APMAP, RPL38, SHROOM4, MAFB, EXO1, C10orf95, FAM217B, RPL37A, KLLN, GRAMD2A, SLC1A3, CENPA, NOP58, SOX4, POFUT1, PARPBP, KRTAP23-1, KRTAP21-2, OR10Q1, SPC25, CLDN15, SLC7A1, CUL4A, CTU1, OR10S1, EBP, NR2C2AP, CLIC3, OR9A2, ULBP2, PKP1, HSD17B7, THBS2, RUMY1, WDR12, LCK, OR9A4, VEGFA, ZNF724, PGF, DDX31, OR2L3, KRTAP19-5, EIF2S3, CFAP68, IFNA1, H2BC7, OR4C13, CYP2S1, SSBP1, CCR1, DLL4, SCML1, RFWD3, MOCS3, FFAR2, MAD2L1, FADS1, EPHA2, TTK, FERMT1, ESPL1, OR10A7, RACK1, RHPN1, OR4M1, AIMP2, ZFPM1, POMP, PPIAL4G, ZNF185, DPH6, CYP27B1, CDC45, FOXP3, IGFBP7, H2BC3, OR10J5, SIGLEC16, RPP40, HAUS7, KRTAP6-2, RUVBL2, HYAL2, ROBO3, PAN2, OR4K14, F7, KRTAP17-1, UQCC2, SNX20, HMGA1, HMBS, IFI44, TBC1D4, OR6C70, BOP1, STAMBPL1, LY6E, SLC25A19, HS3ST2, POLA1, HIKESHI, IGF2, OR2T1, OR51A4, PSTPIP2, RPL13A, OR5F1, OR4D6, CCDC86, OR4N2, COA1, TKT, DHRS2, MOSPD1, EVA1A, OR2AT4, IMPDH2, JAG2, CCNB1IP1, KRTAP3-3, HPD, PAICS, HSF4, OR52I2, MAT1A, PADI1, RPL14, LRRC73, PIF1, STOX1, TMEM52, GAST, SLITRK2, SIGLEC11, OR51T1, SHLD1, ZDHHC9, MSLN, WDR74, TIGD1, KRTAP25-1, TMEM200C, SCN3B, PPP2R2D, PABPC1L, SLC5A6, KIF15, ADGRG1, PODXL2, FOXD4L6, CD1A, CCDC54, HPX, RPL30, EFNA3, PLEC, PDZD7, DUS4L, CHRNA5, RIPPLY3, CDC20, PTPMT1, KNSTRN, MSX1, LCE1B, CCL7, USP17L17, SCARB1, H2BC8, RCN1, PECAM1, RNF148, USPL1, OR11H12, OR8I2, ELFN1, MST1, LSM5, AGTRAP, OR6M1, CCDC34, MTERF3, LSM7, NEU1, EPOR, FOXE3, ARHGEF19, ENGASE, MRPS23, ZMYND19, SFTA2, TWIST1, LRRC32, H2AC20, SGO1, KRTAP5-7, TLCD3A, OR2G6, F2, KRTAP5-1, H2BC17, WDR4, OR4K13, WNT11, PNPT1, CIMIP2C, FSTL3, RUMY4, MAD2L2, UNC13D, NOC3L, CLBA1, PGK2, VTN, GTSF1L, NPC1L1, MRO, ANGPTL6, TRMT1, OR2AG2, KRTAP19-1, GJB4, OR4A5, ZFP69B, CCT6A, PBX4, H3C12, MAPK15, TPX2, KRTAP4-1, NINJ2, CDH24, PMFBP1, SPDL1, DDIAS, ST7, RPL22, OR1D2, KLK11, APOBEC1, TDO2, H2BC6, UCKL1, PLA2G7, RNF43, FKBP10, SP5, TSPAN5, ETV4, TARBP2, RPL36A-HNRNPH2, TAS2R38, PDF, NCAPH, SLC25A6, OR5T3, SLC5A2, SPRED3, BGN, FTL, MAGOHB, SAPCD2, FGF11, STK31, NUP35, CPXM1, H4C12, ANXA3, CCL26, PCDHB8, NUSAP1, AVEN, PDCD5, CDCA4, DTD1, OR4D10, PUM3, TAF1D, FPGS, OR5D18, OR1E2, VCAN, SLC6A4, CYP2D7, RAET1L, ZNF469, CCNE1, SH2D2A, UBE2S, BTBD16, MMS22L, MATN3, TREML2, NKD2, TMEM92, OR4N4C, ITPRIP, JPH1, GTF2F2, PTP4A3, DDX39A, YDJC, CEMIP, PLAAT3, NKD1, PCDHB9, POLR1D, ASCL4, TLCD1, CENPF, H2BC9, PAPOLB, RPL13, USP17L1, OR51F2, CCDC85B, TAS2R5, GPR45, OR2T34, RAD54B, OR13C9, SAMD5, GLO1, HROB, RPL18A, ZNF581, RNF208, OR4B1, PTK7, RPGRIP1L, EEF1E1, PRMT1, CKS1B, DTL, ZNF80, GAS2L3, OR10AD1, HPN, SLC19A3, TNFSF4, TYRO3, CPSF3, CLDN24, DPCD, OR11G2, OR9G1, SERPINE2, PLOD3, ASCC1, KRTAP2-3, CFAP251, ADAMTS2, H4C11, H2AC19, OR52B2, USP17L4, S100P, RTN4R, TAS2R4, LIPG, OBI1, OLA1, OR1A2, DLGAP5, PLAUR, COMMD7, BNIP3, GPX1, LIPT2, SSTR4, MMP1, SMYD5, TRMT112, JADE3, SLC7A8, MGAT3, PIPOX, GEMIN7, PGLS, ZSWIM4, RPEL1, OR4D5, RPL37, OSER1, VRK1, PABPC3, LIMK1, RPL7, NUP37, RNASE8, OR6T1, YJEFN3, FGG, CCDC59, PIERCE1, PLEKHN1, EEF1B2, SPACA3, OR14A16, PPIL1, E2F1, SLC11A2, OR8K3, COL8A1, MMP14, IFNA13, CCDC18, IL11, KRT5, SEMA7A, DBF4, TAS1R3, AMH, CMTM7, DDX21, OR52K1, MCM10, TREM2, POC1A, KARS1, ZNF239, MTHFD2, OR9Q2, OR6F1, RETN, RPS23, OR2B3, OR8U1, OR4F5, FABP3, TIMM9, CDCA7, ANLN, MTHFD1L, SPINDOC, KRTAP4-9, JUN, ABTB3, B3GAT1, HACD3, FAM111B, APOC2, TCF23, CCDC122, SLC4A11, FBXO41, NHP2, UTP14A, CHRNB1, PROC, SPC24, GPC2, EPHX4, LRRC61, GTF3A, SUCNR1, TRIM2, THNSL1, FAAP24, CHEK1, OR8H1, TAS2R41, OIP5, EGFL6, DPY19L1, CDH3, ERO1A, ENTR1, C2orf15, RPS10, PGAM5, PRPS1, CDKN3, SLC1A5, ABCE1, ZFAND1, PIMREG, OTUB2, DNAJC15, OR2T4, ERCC1, PCDHB6, RBM28, PHLDA2, OVGP1, UBE2NL, FTCD, OR4C46, ELOC, ERP27, C4BPB, OR6X1, SIRPA, OR52H1, F2R, COL1A1, OR2A1, RHBDL1, PDRG1, OR8B3, BCAP31, CLCN5, CKAP2L, UBTD1, RBL1, EIF4EBP1, MC3R, OR1Q1, SLC2A1, TFR2, MYO7A, METTL1, OR6B1, HSD3B7, FTSJ1, NCAPG2, ABCG8, HCAR2, LOC112694756, H2BC11, FBXL6, MRPL52, USP17L13, CYP4F3, NLN, NKAIN4, IQGAP3, H4C9, OR2M4, H2AC7, ARHGAP11A-SCG5, MZT1, ISM2, ROMO1, PPP1R3D, RTKN, LY6G6F, CPNE1, HSD11B1, POLR1C, SLC25A52, MAGEB4, GART, KRTAP5-8, H2AC17, MAS1, TRAP1, ISLR, ABHD12, MLXIPL, OR1D5, DSN1, TOP1MT, SDS, LILRB4, PPIAL4E, OR5M8, NUP210, IFI6, SSR4, OR1S2, SLC25A33, CENPW, CENPN, SLC17A9, OR5A1, OTUD6B, MTTP, WDR75, H3C8, HRC, ALKBH2, ZNF750, ATP6V1F, OR4P4, TRIM59, OR4C6, PRAM1, RPL26, TRIB3, MCM6, TM4SF19, RECQL4, OR5P2, H2BC12L, IFI44L, ARL4C, INS-IGF2, NUDT14, KRTAP5-9, STRIP2, RB1, TNFRSF9, HYPK, SKA3, NUP155, NELFCD, RTKN2, POLR3K, MYOM3, POLR2G, TGFB1, TMEM147, IRAK2, GPR37, SLC7A5, ZNRF3, BLID, RUBCNL, OR3A1, OR8B12, CASP4, TOMM34, GPR141, NNMT, NRIP3, OR2A2, NME1, RPL27, CLPB, RPS4X, RPL28, PRC1, OR11H1, GRINA, MAP7D2, OR56B4, KCNA10, TM4SF4, NCAPD3, BOLA2B, HSPB9, BIN1, NXT1, ZIC2, KNTC1, MRGBP, SOX21, SF3B3, LAMP3, SYN3, EPSTI1, IL20RA, NOB1, FBL, MMP13, AURKB, ATAD5, EPM2AIP1, NSDHL, MSI2, ATIC, POC1B, GRHL1, C2CD4A, SUV39H1, NPIPA5, ABCB9, UTP4, OSBPL3, ACD, ITGAX, FRMD5, CELSR1, GEMIN6, IARS1, RPF2, SRPX2, CHI3L1, FARSB, TMOD4, GLRX3, FOXD4L5, PPA1, BOD1, RNF39, PROCR, CSNK2A3, PPIAL4A, RPS21, OR5AP2, CLSPN, SLC29A2, PCID2, CDK1, FOXS1, RPL18, GPX2, OR56A1, IRX5, OLR1, GINS2, NOD2, GPR19, TG, S100A2, TAS2R60, SPATC1, PRR36, EXOSC5, GPX4, TTC27, TGS1, PODNL1, KIF18A, MANEAL, CNN2, AURKA, OR8B2, MNAT1, PITX1, ABHD16B, OR51Q1, FAM186B, C19orf73, PHYHIPL, KLHL35, ARHGAP11B, CECR2, POLA2, RNF114, FBXO2, GPT2, DHX37, SERPINA10, RFC3, FASN, OR10G8, FAM24B, DDX56, TSPAN6, CDH11, BATF, IFNA5, XKRX, CIAO2B, MIIP, SHMT2, INSIG1, OR1L3, SAXO5, WDHD1, OR6A2, MMP7, AZGP1, LTBP2, TAS2R39, SPHK1, SLC22A15, ALDH4A1, OR51D1, GNA15, H2BC4, KCNH8, KRTAP5-5, OR2D3, OR6C75, PNPLA1, OR6K2, GNL3, CAPNS2, NOP10, TMEM81, RELT, OR2T35, ANO1, RSL1D1, OR51B4, CHPF, TNFRSF6B, ITGBL1, RPS3, IFNA10, NOX4, TNFRSF8, UBQLNL, SLC16A11, TNFRSF11B, SLX9, LOC105375112, ZNF749, CYRIB, NT5C3A, ZWILCH, KRTAP5-6, H2BC14, SGO2, LYAR, KCNE3, SESN1, WNT3, OR4K15, H2AC18, CYP2W1, SACK1H, DCSTAMP, SLC16A4, SIGLEC14, CLDN9, GDPD5, CDK2, KIF14, TESC, CGREF1, TMEM132A, PDIA2, MAGEE2, LGR6, ASPHD1, RNF113B, TGM2, CBX3, CKMT2, BRSK2, RPS15, XPO5, KRTAP1-1, IFNA7, STK32C, RACGAP1, EZH2, PGGHG, GTPBP4, SMIM29, TLX1, OR52W1, MACC1, CTSV, CYP24A1, H3-4, GSTO2, SORD, FOXR2, HEATR1, LYRM4, OR6C4, FANCD2, TMEM255B, APOE, ACTL8, RPS27A, LEF1, CHEK2, CCDC163, SBK1, SPZ1, YTHDF1, H3C1, CSTB, TNNC1, TMEM74B, RPS27, LRRC10, ANKRD18B, OR6K3, ATAD3A, NOP2, FOXD1, TIMELESS, GARIN5A, TEDC2, MINAR1, CHRM4, OR51M1, MLST8, MRPS17, KRTAP19-2, CCT4, H2AC12, HKDC1, RDH8, UNC93A, ATP5F1E, BIRC7, RPL29, H2AC11, CACNG4, HAPLN3, APLN, SQLE, OR10A4, RPS11, SRPRB, MC1R, SLC9A7, GCHFR, OR52A5, FGR, CLDN22, IPO5, NIFK, TIMP1, EDAR, OR52E6, PTDSS1, TCFL5, SLC12A2, ONECUT2, OR2M7, ZNF107, PDPN, KIF26B, APOC1, CEP72, OR51S1, SH3TC2, DDIT4, ADCY1, CARD14, PCLAF, UBE2T, IPO4, GARS1, RNASEH2A, TMEM243, HAL, DNAJC5B, MICB, EIF4A1, TRPV4, SPP1, OR2M3, OR52D1, TAAR9, SLC11A1, GPX8, TMEM17, SNX10, OR5M10, TMEM123, ADAM12, UNC5CL, MT1HL1, H2BC15, OR2T3, RFC4, RPLP2, PRSS22, FCN3, OR4S2, MFAP2, OR2A42, SULT2B1, SKA1, OR5D14, FXYD5, EEF1AKMT1, OR51L1, SLC35G6, ETV7, LRRC2, OR51A2, JPT2, SEZ6L2, RAN, PDX1, TICRR, VSTM2L, MX2, GSTP1, OR2D2, USP17L11, TMTC4, SIM2, OR11H4, ORC1, SPATA33, OR5H14, LRP11, OR5AR1, CCDC167, CDCA5, CCNQ, COMT, NEU3, SEC14L4, NICOL1, YY2, OR10K1, OR1L4, KRTAP12-1, OR3A2, RPN2, NPSR1, KRTAP16-1, EFNA4, FZD2, PLAGL2, POLR1H, IFT56, NOP56, LARGE2, OR4K2, SLC3A2, GPR62, PAK1IP1, HTR1D, TNS4, IMMP2L, KRTAP10-6, EIF3E, FOXQ1, OR1K1, SLAMF8, EVX1, OR5H1, QTGAL, HES6, BIRC5, SLITRK1, PRR19, IL27RA, MCEMP1, TRIM24, SEC14L2, SLC28A3, H3C13, NCAPG, CDCA8, PGK1, KCNQ1, AXIN2, ASPM, OR2B11, RPS2, OR2AK2, CAPG, FBXO5, WDR53, ZWINT, ORM2, LTB4R2, CDT1, CHRNE, GRM8, TRIM74, BRIP1, KRTAP27-1, TMEM258, EPHB3, MRPL17, PERP, OR1S1, SPRYD4, RPL23, ZNF367, TBC1D16, KICS2, RPS20, KLHL3, C17orf78, USP17L7, POLR1G, LOC101929601, GRAP, CCR4, RPL12, UTP18, RPL10, ENPEP, GALK1, BORA, TNNT1, GPR143, MCM8, RNASE2, CXCL3, MCHR1, RASL10B, ENC1, PROX1, EIF3B, SCD, OR5L1, PTCD1, PSMG1, H2AC21, PTTG1, POLQ, NIP7, KRT15, RAE1, RGCC, THOC3, OR9K2, PPFIA4, OR9I1, KIF12, KYNU, EIF6, RIOX1, TMPO, DBNDD1, VARS1, SEMA3F, RPL35, TIMM10, PACC1, NTAQ1, RPS26, RPS18, CXXC5, OR51G2, DNASE1, THY1, H4C16, EMC8, RANBP1, ERCC6L, NUDT1, UBA2, KIAA1549, CA9, CXCL10, COL10A1, SPTBN2, KRTAP9-1, ZNF296, NOP16, OR5L2, KLK12, MKRN3, C5orf46, HSPE1, SIGLEC10, FUT1, NPM3, BLM, DPM3, PPAT, IKBIP, OR51I1, CLDN34, CCNJ, OR1J2, OR4F17, CPNE7, GFUS, KAT2A, IFNA14, OR5C1, KLHDC7B, RPS16, ANKRD22, EXOSC4, PMEPA1, SLC19A1, CSE1L, GPR32, TFAP4, IFNA21, OR52A1, BRCA2, KRTAP19-7, RLIG1, PPP1R13L, SHBG, KRTAP19-4, PCNA, COL27A1, PRPS1L1, CHTF18, UFSP1, TMEM198, PFDN4, CIP2A, SAMD10, RHBDF2, AGT, TOP2A, WNT2, GGACT, KRTAP4-3, H3-5, MPLKIP, OR4A47, NBEAL1, H2AC25, ZNF473, UBA52, OR1N1, WFDC3, GRIN2D, EBLN1, PRKDC, TLR2, GINS4, F5, DHCR7, OR2S2, VSNL1, AHCY, GTF2IRD1, PLEK2, TGDS, OR52L1, FOXD4, CLEC5A, FBXL8, H2AC8, SPOCD1, ANOS1, OR10G4, SCP2D1, NUP93, KPLCE, GINS1, LY6G6D, C6orf141, DEPDC1, TGIF2, MEX3A, RNF32, NQO2, CLN6, H2BC26, OR2B6, H3C7, CARMIL3, OR5M11, SLC22A3, VMA21, SMIM3, TGIF2-RAB5IF, TUBB3, OR52R1, SEBOX, OR8H3, LPCAT2, SOX1, SPNS2, RPLP0, HAS3, CABP1, H1-7, XPO4, NIT2, UHRF1, SULF1, FGB, PROSER1, DEPDC1B, USP17L3, CYP2B6, OR5K2, LCE1F, TMEM185B, SALL4, MAB21L4, NANOG, PPIAL4D, ZNHIT2, NUP58, CCDC150, TACSTD2, CBX8, GZMB, NANP, LENEP, DCAF13, EIF5AL1, ASB9, PLEKHS1, NUF2, PALS2, E2F7, SLC13A3, CSTF1, TEAD4, EIF3H, ZNF385C, HELZ2, PAH, CXCL9, RIPK2, MYH7B, TTBK1, CDK5, NT5DC2, PPIAL4H, GCSH, GDF15, CENPU, ELOA2, SERPINA3, H1-3, RBM12, PDCD1LG2, FUT4, CCT5, MRPL57, GPALPP1, PC, ASPDH, HJURP, RELL2, DACH1, TRMT6, KRT7, ELOVL7, ALOX5AP, SPARC, ATAD2, USP6NL, SMTNL2, NUDT5, TRAPPC2L, MCM4, FBP1, OR2T27, FAM161A, RAB15, CD84, H3C11, LCMT2, LGR5, TEX10, PYCR1, PCDHB1, PSMA7, BUB1, ANKRD13B, TAAR1, FAM222A, ITGA2, OR10A2, HPRT1, SFRP4, TMEM161A, H2BC10, CMSS1, MCM3, NECTIN1, LRP8, C19orf53, PEX39, NHLRC1, PAFAH1B3, OR2AG1, COL1A2, KRT18, INHBA, TNFRSF12A, TTYH3, SPDYE1, GNPDA1, KRTAP12-3, PPIAL4F, H1-1, IFI30, PRORP, WDR43, RPL10A, LOC102723532, BCL6B, MARCO, OR4F16, CCDC184, PALM3, ST3GAL1, ASNS, RPS15A, ZNF668, ITGA11, ANGPTL8, CENPH, NAA20, RAD54L, OXTR, KRTAP5-3, PRDX4, CCN4, NPRL3, TSSK1B, YEATS4, EMD, CDCA3, CXCL1, OR13C8, TM7SF2, ADGRF4, SLC52A2, CDC6, KRT6B, OR5K4, SLC6A6, OR5A2, GPHA2, SHH, IRAK1, C2, TBX20, IZUMO4, LZTS1, ZGLP1, HCAR1, TTC9, APCS, TIMM50, STRC, ULBP3, ATG9B, GPR31, MCM2, PFDN6, CYP1B1, SPTBN5, TUBA4A, PYDC2, NFE2L3, OR2H2, CEP15, E2F3, CHAF1B, VENTX, NEBL, SNTB1, CAD, OR13C4, OR2G3, WDR54, PLAU, CCL18, KIF18B, HSPD1, CEL, CSTA, NOPCHAP1, APOA2, OR4F29, LYPLA1, LDLRAD3, OR5B21, RMI2, FEN1, ORC6, ICAM1, H2AC14, HILPDA, ATP6V1C2, GRIN2B, OR1N2, ZMYND10, FCRLB, GTF3C3, FNDC10, OR5B12, QPRT, CDK4, ASF1B, MBIP, SLC43A1, EBPL, SNRPB, FAP, OR4F3, MRPS2, AJUBA, KTI12, EME1, OR5M3, ALDOA, FZD10, ALOX5, TTLL4, MMP9, CCNF, GID8, PYCR3, URB2, GOLGA7B, EIF2S2, SLC7A7, KRTAP8-1, FOXM1, ADAT2, CFAP92, KRTAP19-6, REEP6, OR1J1, CST2, CCL3, OSCAR, OR52E8, XRCC4, KRTAP5-4, RTL1, OR10J1, NTN3, OR8B8, GOLT1A, HSPE1-MOB4, NT5DC4, ACKR1, DIS3, BRCA1, WDR5B, SPATA12, DTYMK, ADAMTSL5, LZTS3, CFAP263, POLR1F, XRCC3, PPIA, KIF11, GABRD, FAM53A, TNFRSF4, EVPL, CCND1, P3H1, STH, OR2T33, FZD9, RHEB, CSF2, RIN1, CCNB2, SLCO4A1, HELLS, TEX30, PPRC1, ANGPT2, SYT7, OR4M2, TMEM97, PPIAL4C, DGAT2, PPIH, SPAG5, CMTM8, GLS2, OR7G2, CEACAM18, SNRPB2, KIF4B, RPL8, ADH1A, IGFL2, OR5B17, ARID5B, TNNI3, EPHB2, STC2, PLP2, HPDL, MASTL, NME2, CNPY2, OR8H2, ASGR1, HSPA6, KRT86, RHOV, OR56A4, APOM, OR2M2, POP1, OR14I1, PKDREJ, TMPRSS13, MELK, MAGEL2, RCOR2, IER5L, RPP21, BRICD5, PARD6A, MDFI, GLA, STK3, RNF113A, SEC61G, CPS1, OR4F15, PLIN2, CBX2, CCDC74A, DNASE1L2, RPIA, POGLUT2, H3C4, LMCD1, SLC39A4, KHK, PRMT3, APRT, CACNA1D, HTRA4, TRAIP, PAXX, RPS7, FGFR4, OR10G3, FOXD4L1, PODXL, RPL36A, PKMYT1, INHBB, CRIPTO, IL4I1, H2BC21, ZNF485, ARG2, TREM1, APOC3, ATP11A, NUDCD1, UBD, GPR6, CEP55, OR4D9, RPS19, TONSL, BRIX1, ABCC2, HUNK, OR52B6, ADRM1, OR13C2, MYC, KRTAP3-1, CCNE2, MTHFD1, CCDC183, GGCT, BYSL, CFB, PLEKHG4, OR12D3, UXT, RBM12B, KIFC1, CXCL5, OR10G7, CBLN1, CCDC77, MROH6, CD320, POLD2, SSC4D, PAK6, TAF1L, SKP2, KIF4A, NUTF2, CHCHD2, KBTBD8, AP1S3, OR4F6, GATA1, SLC7A11, RPL19, KIF2C, ZNF860, H2BC13, DUOXA1, RPL39, NXPH4, DPM1, HLCS, P4HA3, HENMT1, UTS2R, IFRD2, CCL20, LIG1, NOTUM, KRTAP19-8, LOC101929627, FJX1, OSM, TMPRSS3, SLC35E4, SUPT20H, KIF2B, SLC25A15, PLAG1, SPON2, GRAMD1A, KCNAB2, HUS1B, NCR3LG1, CKS2, ZNF695, OR8D1, OR8A1, OR5AS1, GPSM2, OR12D2, HAVCR2, APLNR, ADA, HYAL3, STC1, MEST, TDP1, OR51A7, OR1D4, KIF20A, TP73, ZNF273, RPS10-NUDT3, CDC7, PRELID3B, PMAIP1, ZNF511, LIF, TNFSF14, GGH, ADCK5, OR10C1, ISM1, BCAT1, KRT16, OR51F1, TPST2, LMNB2, ATP5PF, GPR84, OR2J3, CXCL11, SLC38A5, IFT52, OR51V1, SMOX, GALNT6, IL1A, RPS13, KRT17, IGFBP1, TWNK, ODC1, LILRA4, KRT6C, SLC38A3, LDHA, SERPINA4, TBC1D30, KRT6A, C2CD4B, SNRPE, MRPL36, PSMG4, SERPINB9, RFC2, TYROBP, IFITM1, GTSE1, PSAT1, FSCN1, OR52N4, IGFL4, MSH5, WDR3, PM20D2, DCUN1D5, GJB3, LRRC8E, ENO1, OR5J2, NAA10, XRCC2, H2AC13, CKAP2, OR56B1, VN1R2, PNO1, PCBD1, DGCR6, ITPA, SPAG4, CST1, ZC3HAV1L, OR52N2, BMAL2, CCNA2, BCL2A1, FOXC1, HASPIN, GPR157, ENO3, RPS14, CST6, CD300E, MCM7, OR5B2, B3GALT6, PLA1A, COXFA4L2, ARHGAP11A, COLEC10, SUV39H2, OR10Z1, TTI1, SRM, OR13C5, PAQR4, KCNJ11, OR1F1, EPHA1, ANKRD18A, AQP9, KRT80, PLA2G2D, MSX2, DIAPH3, FANCB, TRIP13, UPB1, USP18, KRTAP4-6, PPP2R3B, WT1, KRT23, ACTR5, OR2T10, KRTAP12-2, TMEM201, BUD31, OR10R2, ANAPC1, RRP1, OR56A3, KRTAP22-2, RBBP8NL, S100A4, PSMD14, PIGW, OR5AN1, RRS1, ZNF593, DKK4, OR2M5, FCGR3A, ICAM5, SNRPF, ILF2, PCSK9, TP53RK, RASL11B, TGFBI, RPL32, POU5F1B, FGFRL1, OR4A16, TIMM8A, RBP2, PVR, CDKN2A, PCSK4, PUS1, GPR151, BCL2L12, RPL27A, SHCBP1, ECT2, REXO5, OR2A14, CYSLTR2, RRM2, ZP3, BMP7, NUFIP1, STAG3, COL5A2, FOXC2, EXOSC8, PRM3, ADAMTS12, EPHB4, NDUFAF2, ZNF563, KCNH4, TROAP, GPR148, PLK1, OR4N5, TSPYL6, PFKFB4, OR10A3, CCNP, OR52I1, CDH16, OCA2, MRPL13, SPIN3, GOLGA6L22, PPM1H, ACTR3B, TMEM121B, COMP, CPLX1, NME1-NME2, SLC25A32, CD44, IL2RA, LOC102724334, OR2T2, KIF23, MNX1, PGP, GPR180, HK3, ARMC10, RDM1, TAS2R16, TMEM52B, MYBL2, PSMG3, IL1RN, LSM2, MTFR2, FAM89A, AUNIP, DDI1, UQCC6, CDK6, FIGNL1, H2AX, OR4D2, APEX1, BCL2L1, CCT2, SULF2, BOLA2, HSPH1, TRIM29, CTHRC1, KIAA0319, OR8D2, PLK4, TAAR8, CLDN25, PDCD11, SUPT20HL2, PPP1R14B, CELSR3, LRFN4, FANCD2OS, TOMM6, MSC, ZSWIM1, RPL22L1, TAS2R40, H2AC16, OR1J4, TMEM41A, CENPI, ANP32D, GLYATL1, PEMT, DSCC1, EPOP, RPL21, SNRPC, PSMA2, CLDN17, BUB1B, PSRC1, LRRC30, CEP83, SPIN4, LOX, MPG, MTBP, GINS3, PSMA6, SH3BP4, BHLHE22, CHIT1, GARIN4, OR2T12, SERPIND1, H2BC5, NECTIN4, RBIS, DPH2, PNPLA4, TNFSF15, TFDP1, TOMM40, IMPDH1, CDC25A, LY6G6F-LY6G6D, SNAI1, MAP3K20, NOTCH4, RPS25, RHOD, GOLGA6B, GPR150, CCT3, RPL36, KPNA2, EIF3G, OR51G1, ANXA9, WDR62, HMGB3, MMP12, DNAJB7, LYPD3, MFSD12, MRTO4, NTHL1, EREG, OR10G9, PKLR, PPM1N, GRHL3, TPT1, CXCL6, TBX6, TENM4, CHCHD6, SLC7A6, IL27, NANOS1, MKI67, MAP3K7CL, XRN2, FMO3, OR10A5, CENPP, IFNE, KRTAP4-5

Column: 12672_2025_1989_MOESM2_ESM.xlsx-Upregulated_RNAseq-GSE72820
Genes (144): SOSTDC1, MMP11, LARGE2, IFI44, GATA2, TFR2, CPS1, FXYD5, WDR72, ENPP5, FAM89A, FLT1, CRYM, CLDN2, SOX4, PGGHG, APOL4, SLC6A6, MSL3B, QPCT, KLK10, TMPRSS13, BTNL9, SHH, ZBTB12, TNFRSF6B, SLITRK6, F2R, SHF, AGBL3, LRRC36, TTBK1, MUC5AC, RASAL1, NKD1, LRRC2, LGR6, CCDC88B, H3C8, BBS10, PDX1, ASCL2, CELSR3, CBX2, GJC2, CA9, IL33, BMP4, SHC2, DUSP4, PALD1, CCNO, LGR5, C2orf15, ENTPD2, ENC1, TSPAN5, CYP7B1, ZP3, TCF7, KLK11, BACE2, WDR31, PTPN13, PITX2, SLC27A1, NFE2L3, H2AC25, CLDN1, DUOXA2, TGFBI, GDPD5, FAIM2, PCDHB14, ADGRG1, SLC11A2, FOXQ1, IFT56, DPEP1, CPNE7, LRP11, SLC7A5, RBM43, DGAT2, MANEA, GRIP2, ART3, ZNF287, PLEKHG4, SOX9, CEMIP, TLR4, SEZ6L2, AXIN2, SPAG4, AGT, ZNF185, EDAR, PTCH2, TRIB3, ETV4, SLC25A21, ALDH3A1, SH3TC2, NQO1, CXXC4, LCN2, OLFM4, VWA2, IGFBP2, PROX1, TBX3, ACSL6, PHLDA1, FREM1, PAQR6, ATOH8, RTN4RL1, SBSPON, AZGP1, PTGER2, PTP4A3, DNASE1L2, ECM1, FGFRL1, ADGRG3, HOXB8, ASIC1, SLC29A1, APCDD1, HOXB6, ILDR2, CALCRL, GRIN2D, SACK1A, CRIPTO, GALNT6, ARVCF, PODNL1, LMTK3, GNA15, MRAP2, IFT22, GTF2IRD1

Column: 12672_2025_1989_MOESM2_ESM.xlsx-Upregulated_RNAseq-GSE50760
Genes (1623): UTP14A, KCNJ14, URB2, POGLUT2, NAT8, SLC19A2, TMPRSS6, HOGA1, CLCN4, ITGA2, ANXA3, IER5L, SLC1A2, DUSP4, HMMR, HCAR1, CCDC150, CYP2C9, SLC2A12, PERM1, REEP6, ERFE, BEAN1, TTC39C, OXTR, BUB1B, CHPF, KNDC1, SERPING1, MMP14, GPR4, BHMT, HAL, HP, SLC30A2, GAS2, BGN, RTN4RL2, HGF, FGF18, PCDHB9, ASGR1, SHC2, FADS2, ODC1, AZGP1, PZP, KRT80, ADAMTS6, AGT, KRT40, POLD2, THY1, TCF7, FREM1, DTL, ZNF695, TCOF1, GTPBP4, LYPD5, SLC7A1, CCL18, SERPINF2, H2AC15, PRRX1, TMEM265, DMGDH, CYP8B1, ELFN1, ALDOB, CYP3A7, ZDHHC9, CCN4, PRSS54, MSMO1, LMTK3, PARPBP, KCNH2, HAPLN3, PKHD1, ADGRG1, ALPK2, BMPER, DNAJC5B, BYSL, SSC4D, AXIN2, IL1RAP, PRMT3, KIAA1549, RIPK2, CCL4, KCNN2, ALB, CACNG8, JPH1, CHAC1, CPN1, E2F1, ZFTA, SLC22A1, FGB, MYEOV, SLC25A32, F11, CSTA, CRIPTO3, IFI6, FERMT1, PALM3, CCNO, IGFL4, KLK11, FUT1, CSE1L, LILRA5, ALPG, CENPF, NEB, GRIN2B, FAH, SLC1A3, RECQL4, ADAM12, IGF2, P4HA3, REG3A, PMCH, TFAP2A, TROAP, CTSH, EEPD1, IL1B, ABCG5, NXT1, ADCY1, HEPACAM, SGO1, IQGAP3, VWCE, TIGD4, PPM1N, CCR8, FGR, CFAP263, RAET1L, MMP3, S1PR5, ZNF385B, UBE2S, COL27A1, CTHRC1, RRM2, APOA2, SLC2A9, HSD17B7, DPY19L1, C9orf43, XRCC2, FGFR4, TRIM29, BICD1, CCL3L3, HSPD1, UBTD1, ART3, THEM6, LOC102724560, CST1, GRM8, ADH1A, AHCY, TRMT6, CA9, CXCL11, ORC6, SEMA7A, CEP55, RUMY3, COL5A2, SPMIP1, TNFRSF11B, DAB1, GCSH, SERPIND1, GLS2, MIF, NOTUM, AS3MT, SLC35D3, GCKR, MZT1, GRIP2, TF, PKP1, TFF2, NOP56, ACOX2, MTHFD1, ADRA1B, MND1, SLC28A3, NKD1, AKR1C4, GABRP, ECEL1, PXDC1, DNAJC12, TMEM74B, SLC38A3, EIF3B, PTP4A3, CLCN5, JCAD, TNFSF9, RUMY1, DACH1, GJB4, CDH2, PPP1R1C, RASL10B, GJA4, CITED4, CEBPB, MSC, TDO2, GC, GREB1, SIM2, PDCD2L, ACSL6, ADCY10, NALF2, CCNA2, NRP2, STC1, MCEMP1, CHST4, NALCN, RAD54B, SLC4A11, HS6ST2, SLC2A3, DBH, ORM1, PGLYRP2, UHRF1, SPATA17, HLF, FSTL3, FST, PAX9, ABCC9, PXDN, PLAAT3, CTPS1, TP73, CREB3L3, MROH6, PCDHB16, TNFRSF10C, FBXO2, CCNF, SERPINA1, ARID3A, ACTN1, GOLT1A, CYP2B6, SPAG17, APOC3, DUSP15, CCL24, SAA1, IL23A, ULBP2, DLX3, CDC6, CENPN, FGGY, GREB1L, NMB, FIGNL1, APOE, ROBO2, NTSR1, CDC45, PTCHD4, ATAD3C, LYZ, IGLON5, SNAI1, AMH, SLC6A12, PRKCG, SAA4, ERCC6L, PC, PRR19, PAQR4, IARS1, ZP3, F7, MCIDAS, VPS37D, ALDH1L1, REG4, FGF14, PPIL1, ZNF469, CYP2E1, ST3GAL1, GNG4, TBX18, CDH6, FOLR1, LZTS1, DHDH, FCN1, HJURP, SPINDOC, TMEM178B, CDH16, FTCDNL1, ASPDH, LHFPL7, SAA2-SAA4, CYP2D7, SERPINA5, SCML1, GABRE, UNC93A, SPATA12, NOX4, F2RL2, CHAF1B, CCNP, ELFN2, FOXC2, IGFBP7, MCM6, BIRC7, COLEC10, VCAN, NPW, A1BG, ABCB4, CENPW, EEF1E1, THRSP, IL11, GLRB, SQLE, PLA2G5, OGDHL, CFH, CFHR1, ATP2B2, FNDC4, AIG1, KLHL35, UCHL3, NCS1, TRAF5, PFDN4, RAD51AP1, COL8A1, HPD, TCFL5, PROS1, ABCA13, CYP4F3, MALRD1, BIRC5, BRIX1, C8A, DMKN, PNO1, GATA4, CST4, CYP3A7-CYP3A51P, ZBED2, SLC13A3, IL1RN, PRR11, DNAAF11, PHLDA2, SMOC1, TM4SF1, SP6, ECT2, MAGEB17, NPM3, SLC19A1, CBX3, RNF43, TNFRSF8, HPS3, ABLIM3, SCUBE3, POU6F2, ATAD2, CEMIP, MMP1, SPON2, TMEM132A, AMBP, PSMA7, CXCL3, FMO2, CGNL1, PDRG1, SLC39A10, RNF183, RAD54L, APCDD1, NKD2, H4C5, LRCOL1, UGT2B7, SYN3, C4BPA, SAPCD2, RRS1, SLC29A1, SAXO5, ADGRG3, DSC3, DIAPH3, PUS7, SARDH, SPHK1, SH3TC2, PRSS35, S100A2, ERVMER34-1, KIF23, TICRR, JAG2, FAP, APOLD1, NOTCH4, RFC3, PTGS2, LOX, RBL1, TPD52L1, SLC16A4, PIPOX, CLEC5A, SLCO1B3, DDIT4, MMP11, OXGR1, OSCAR, COL12A1, TMEM255B, PLGLB2, APOA1, LY6E, HSD11B1, FANCB, WNK3, OCA2, CLDN2, CORIN, NAT10, FCGR3B, SPRED3, ADAMTSL2, VGF, CYP3A4, KLK10, PTPN13, IDO1, METTL1, TTYH3, MTFR2, ATG9B, PMAIP1, ACSM5, SLC11A1, CRYZL2P-SEC16B, RPGRIP1L, CREG2, CDC25B, PSAT1, EPHB1, PRR36, NNMT, MTHFD2, CCDC86, LDLR, PANX2, PALMD, COL11A1, SCRN1, TNNI3, MPO, MMP12, MACC1, EEF1AKMT4, COL10A1, CCNB1, HS3ST3B1, AADAC, POU5F1B, NOLC1, MASP2, RGPD1, CBX2, BUB1, OVGP1, ALPL, PLG, GDF15, PEMT, AEBP1, EDNRA, PLEKHB1, GJC1, VENTX, AGMO, DHRS2, PRSS22, HEYL, CYP39A1, S100A8, TGFBI, KLK7, ZFP69B, ACSL1, DNAH2, FXYD5, CFHR3, CXCL1, DBF4, HOMER1, ATF5, SHMT2, NKPD1, SERPINC1, TEDC2, PWWP3B, TMEM198, TIMP1, PLK1, INMT, AOX1, LGR5, MYADML2, FLT1, CRP, FAM111B, SPNS2, S100A9, IFITM1, SERPINE2, CPNE1, H2BC18, SERPINA7, CPNE7, GPD1, GRHL1, FPR1, SYT7, AURKA, PRDX4, TG, GRINA, KRT17, ITGA11, EPHX3, NLRP12, EPOP, NEIL3, S1PR3, COL3A1, DNAAF4, RAE1, CDCA5, ESPL1, RRP9, AURKB, FGF1, TSACC, GPR84, MCM4, PLXNB3, CLSPN, RPP40, MSX1, TMPRSS3, AEN, COL18A1, PCSK9, AGXT, NOL6, NKRF, HPDL, SERPINA10, NNAT, MAD2L1, WASF3, RNFT2, APOF, CLDN1, FGA, R3HDML, HILPDA, SBK1, MAP3K20, DCAF13, KCP, KLKB1, MEGF6, LACTB2, SLC43A3, CDKN3, ATP11A, DOK5, QPCT, MME, URB1, SSTR5, GRIN2D, C8G, DNAH14, PON1, FGL1, CDCA7, CYP27B1, NMU, KCNH4, DRD2, OLFML2B, GRB10, LAPTM4B, CNDP1, ADRA2C, UNC5CL, PCDHB14, NTM, PACC1, ESYT3, CENPH, NANOS3, EXO1, PPAT, HSPA4L, MASP1, IL1A, CSF3, HSD17B13, EIF5A2, CLEC4M, ADGRF5, LOXL2, FSBP, MCM3, SPOCK1, H2AC25, PAFAH1B3, IGSF23, APLN, SPDL1, AGTR1, BCO2, FAM227A, DHCR7, AMDHD1, RPL22L1, CDK8, LZTS3, ARG1, LRG1, CBS, EVPL, CEP72, CXCL2, CD44, AGO2, TBX15, CCL3, NOP2, AQP9, PPM1H, GBP7, PRR7, ALPK3, SEC14L2, IRAK2, TNFRSF12A, TGIF2, COL7A1, BOP1, VWA2, PROC, CKAP2, RIPPLY3, TLX1, C5orf34, FOXQ1, GTF3A, FGFRL1, B4GALNT4, FOXM1, WNT11, PLGLB1, CUX2, TNFAIP6, CLU, CCNE1, KRT23, PROZ, CETP, NEK2, KLF7, COMP, CYP4A11, TOMM34, HABP2, TAT, TRAP1, G6PC1, IFT56, AKR1C1, RAB36, PIK3C2G, DGAT2, LRATD2, BNIP3, CIP2A, PLA2G4E, LTBP2, TPX2, MSI1, PIWIL1, CILP2, IER3, GINS1, SERPINA4, ELOVL2, DNA2, DDX21, PACSIN3, SLC5A6, SPARC, AKR1E2, ORM2, RAPGEF4, SF3B3, SLC25A15, HCAR2, DEFA5, C4BPB, BMAL2, HSPH1, NPTX2, G0S2, RUMY2, ARID3C, CELF3, C6, AADAT, ZFHX4, TTPA, BRSK2, TFAP4, SH3PXD2B, UPB1, SRCIN1, GPT2, HPN, CKAP2L, DUSP10, TCN1, EGFL6, HSPA6, LILRA6, LY6G6D, KPNA2, GSTA1, ANO1, OLR1, HSF2BP, ADK, TBC1D30, NANP, DSCC1, PHYHIPL, GINS4, TREM2, EFNA3, TBC1D16, NR1I3, NELFCD, DSG4, C8B, AMZ1, CFB, MYOM3, PRAM1, APLF, PODXL, THBS2, SIX4, TSPAN5, SLC9A7, C4A, EIF2S2, MAPK15, NOD2, SORD, TONSL, CXCR2, CHSY3, CAD, UGGT2, INSIG1, ACTL8, SLC38A4, FAM89A, SLC25A18, FRMD5, NPC1L1, FOSL1, IGFBP2, TTR, WT1, IPO5, FKBP10, ERICH2, CYP2S1, COL1A2, GLYATL1, RGS16, IGF2BP3, ISM1, GLTPD2, RANBP3L, SCD, C5orf46, NCAPG, ASPN, ASPM, PRELID3A, KLK6, ZNF367, ECM1, CLDN14, RCL1, CNPY3-GNMT, DLGAP5, BAAT, HYAL1, UTP4, GJB5, LRRC20, ATP6V1E2, NOTCH3, KCNJ8, DDIAS, CLDN9, DLEU7, GTF2F2, RND1, TNC, KCNE4, PMFBP1, CYP2A6, SLC11A2, PDX1, CD1A, DUSP2, BFSP1, CHEK1, INS-IGF2, TRIM54, CCDC74A, ADH1B, ISM2, FCAR, ST3GAL6, NUDCD1, GAMT, PADI1, GGCT, UGT2B10, MCM7, CGREF1, LEAP2, PPP1R1A, FCGR3A, KNG1, TMEM45A, CIBAR1, TMEM200C, RIIAD1, SPOCD1, AHSG, MST1, GDF7, SOX4, CKMT2, PLS3, TMPRSS5, EPHX4, SFRP4, LRAT, VTN, RUMY4, CTSV, DEFA6, RDH16, LY6G6F-LY6G6D, SLC2A1, CYP27A1, ABCG8, NCAPG2, DNTTIP1, TFPI, TRIB3, TTC36, PAH, SHROOM4, PALS2, PYCR3, CACNG4, MAT1A, TNFSF14, C9, PLIN5, MCMDC2, VASH2, SDS, PLXNA1, CKS2, TACSTD2, PPA1, PIERCE1, MET, SEC14L4, RUBCNL, LIN7A, EIF4EBP1, CELSR1, POU4F1, KLRG2, COL4A2, GOLGA7B, HECW2, COL5A1, ADAMTS12, MEST, MINDY4, CTXN1, SKA3, ORC1, NAMPT, TUBB3, ZNF730, KIF20A, INHBA, UBE2T, LIPC, RTKN, PDLIM7, KIAA2012, MSX2, LRRC36, ZC3HAV1L, ZNF239, LPA, ZNRF3, DSG1, CYP4F2, CDH3, MLXIPL, SPP1, FTCD, SLC2A2, TOP2A, GRHL3, TTI1, KRT6B, ONECUT2, ITGB8, CCT6A, ZBTB12, CFAP20DC, LIPG, ENPEP, OSM, SPINK4, IGFALS, ETNK2, SLC7A5, DEPP1, SERPINH1, MCHR1, TIMD4, IFFO2, SULT2B1, OTUB2, LMCD1, ITIH3, IRX3, CRHBP, DDN, P4HA1, POLR1G, PNPLA3, SLC16A2, FZD10, NADK2, RHOD, KCNT1, ALDH8A1, SNX10, ACAN, STAC, KIF2C, PARVB, EPHB3, LYAR, ZNF697, CDH11, TNS4, PLEKHG4, PHGDH, GABRD, ACBD7, AR, SP5, WNT2, GATM, APOM, PDE10A, PLAGL2, UBD, ERRFI1, GPX8, KHK, ULBP3, TM7SF2, ABAT, SEC16B, PNCK, CYP4X1, ABCA6, EDAR, MATCAP2, PDIA2, SPTBN5, SAA2, AJUBA, SPATA33, YY2, CIMAP3, HPR, SRPX2, CDC25A, CPS1, FMO3, PCDHB8, MFAP3L, NUF2, RIDA, PLPPR1, CKS1B, COL6A3, YAE1, NRN1, FADS1, CADPS, FJX1, E2F7, LRRC43, PDGFB, IFITM3, CXCL5, ALDH3B2, SLC43A1, CTXND1, CALU, SERPINE1, EGR2, ACTL10, PLAU, SERPINA11, GALNT14, PLEKHS1, OTX1, EXOSC5, WDR77, C2CD4A, PGF, HPX, EEF1AKMT1, PLCB1, DBNDD1, CHI3L1, SLC27A5, C1S, POP1, HS3ST2, EPDR1, F12, GPR3, PALD1, SULT2A1, POLR1C, TGFB2, ODAM, PLIN2, TTK, MCM2, GEM, CCND1, AP1S3, TKT, MATN3, XKRX, PCDH17, BRCA2, DUSP14, MYBL2, NUFIP1, KLK12, KLHL31, IQANK1, MCM10, LY6G6F, GINS2, SLC25A47, RHPN1, LBP, LRP8, GLDC, MELTF, HOXB8, MMP10, LEF1, BCL2A1, NT5DC2, PHLDA1, FPR2, ALDH4A1, PNMA6A, NINL, RNASEH2A, COXFA4L2, AVPR1A, OIT3, HELLS, FUOM, SMKR1, UBE2C, NXPH4, C2, ITGAD, INHBB, CBX4, MTHFD1L, MRGBP, ITIH4, GPSM2, OR51E1, GTSE1, CLEC4E, CDO1, LRRC15, F2R, NEK5, MKI67, SNTB1, KIF26B, C4B, FOLH1, ACMSD, GSTA2, MDFI, VARS1, MFAP2, TM4SF4, CDCA3, GYG2, CXCL9, DKK1, C1R, SLC7A9, CSMD2, SLC6A14, DKC1, CYP1B1, FN1, IP6K3, APCS, ADAMTS4, DCLK3, HSP90AB1, KRTAP5-1, TEAD4, CEACAM4, CLEC4G, BRCA1, CYP4F22, GARS1, RELL2, THPO, CENPA, CNN2, E2F5, ILDR2, INHBE, CPXM1, ZSWIM4, GRAMD1A, APOC1, BTNL9, ANLN, CCL4L2, PTPRU, WNT3, KIFC1, ABTB3, POLR1D, WFDC3, MEX3A, GPR37, HKDC1, LOC105373989, GTF2IRD1, RPF2, CCDC3, GRB14, FYB2, FUT7, C5, EVA1A, TMEM97, STRA6, COL1A1, IL4I1, SUCNR1, PANO1, GPR88, MTTP, EREG, LEMD1, IL33, NTS, FETUB, MSR1, OLFM4, PPP1R3C, HMGA1, RHBDF2, FASN, HSPE1, SCX, RBP1, SHISA2, SLC17A9, COL4A1, S100A3, CHTF18, FIBIN, TSPAN18, FGG, CHST9, HACD3, TGDS, H2BC15, CYP7B1, MMP7, S100A11, FHL3, DUOXA2, AREG, ASPHD1, MYO7A, IGFL2, HSD17B6, CDKN2A, SLC6A4, SLC6A6, FREM2, LILRB3, TLR2, FNDC1, NPTX1, IPO4, SACK1D, ASGR2, BMP7, CRIPTO, SLC6A20, C5AR1, PAICS, SPTBN2, COL22A1, CACNA1D, CHRDL2, CDK4, APOC2, PLA2G12B, WDR62, TNFRSF6B, TWNK, GZMB, SIGMAR1, TBX20, ALKAL1, APOB, CFAP251, COLEC11, SULF1, PRG2, MAOB, SYT12, GALK1, BLACAT1, NSMF, SERPINF1, KLK8, PKLR, FNDC11, PAK1IP1, PKMYT1, PMEPA1, STC2, CHRD, GCGR, BAG2, LRRC32, CDT1, TGFB3, CYP2D6, SLC17A1, CDR2L, GPAM, CMSS1, CEL, VSTM2L, PFKFB3, SHCBP1, CCDC78, TGM2, CFI, SHH, HAGHL, HAUS6, ICAM1, HTRA3, ITIH2, MT1A, NFE2L3, PTK7, TPRG1, RNASE2, CLDN16, PLCB4, MCM8, GSDMA, DHODH, C3, VSNL1, LRRC8E, MMP9, RARB, CXCL8, CLTRN, ITIH1, UMODL1, ANGPT2, HK3, ADAMTS9, GFPT2, ANGPTL4, CBX8, PABPC1L, RBP2, TOP1MT, KIF18B, PSPH, DSG3, INTS13, TXNRD3, MORC4, CENPK, WDR4, KYNU, LCAT, FCGR1A, NEBL, OTC, LDLRAD3, APOBEC1, SPC24, ART4, SERPINA6, PYCR1, BHMT2, F10, CDCA4, ETV4, ANKRD13B, CDK1, OSBPL3, CSF3R, ERV3-1, TWIST1, MRO, GJB3, PRG4, SLC1A7, CELSR3, ASCL2, ESM1, PUM3, SLCO1B3-SLCO1B7, SALL4, ENC1, VEGFA, GUCY1A1, HRG, SELE, XPOT, FBXO41, TRPV4, NFE2, IRX2, SERPINA3, SLC22A3, CBFB, TSPEAR, CYP2W1, FABP6, TH, XPO5, IBSP, BTBD16, TRIP13, SOX9, SERPINB5, TFPI2, PDPN, IL17D, PLEKHN1, CFAP157, ADRA1A, GALNT6, PLA1A, FANCI, RHCG, DSN1, PON3, FOXD1, FCN3, IMPDH1, MARCO, RCN1, RPS21, NOS3, ITGBL1, CXCL6, LY6G6C, ITGAX, PTTG1, CXCR1, F5, POLQ, POSTN, MAP7D2, SLC47A1, CYP2C19, CXCL10, SLC7A11, DKK2, ARHGDIG, KIF4A, MUC5AC, CDC20, FBP1, BOK, LOC105375434, SULT1E1, RUNX1, CPB2, F9, ELOVL5, TFR2, PRKDC, KIF14, NME1, SLC38A5, HROB, DPEP1, RBP4, HTR1D, APOH, TCHH, TEX30, DARS1, NR0B2, ZNF117, S100P, DEPDC7, TREM1, RRP12, NT5DC4, LARGE2, NCAPH, RRP1, RAMP1, PDGFRB, KCNJ15, PLEKHA4, MTBP, COL9A3, SPC25, KIAA1549L, KLF15, KCNH8, RETN, REG1A, TNNC2, ASB9, PERP, RACGAP1, TYRO3, CIMIP2C, ABHD2, EVX1, KIF18A, CST2, ADH6, ECHDC3, CP, GRPR, NEDD4, TMPRSS13, SLC22A11, STK31, IFITM2, RGN, PLPP4, HACD1, ASIC1, GUCY1A2, GAD1, KIFC3, FSCN1, NPFFR1, TAFA5, LAMC2, BHLHE40, GDPD5, ADAMTS2, HYDIN, HEPHL1, NPM1, PROX1, ABCC2, LRRC2, DNAH5, IGFBP1, CRABP2, TESC, STRIP2, NOP58, RGS4, CFHR2, HCAR3, OTUD6B, TNFSF15, UPK3A, EPHB4, TNFRSF9, CES1, CFAP45, SLC9B2, MELK, SLCO4A1, NECTIN4, MYC, TNNT2, FOXS1, KRT7, FOXC1, SMOX, ADH4, SMTNL2, SLC7A2, IL6, EZH2, PFKFB1, WEE1, PRSS33, SACK1A, GLT1D1, F2, OLFM2, HAMP, C3orf80, MFSD12, CENPI, PGGHG, KREMEN2, WDR72, JADE3, MSLN, CYP2C8, WDR43, VNN1, SLC6A1, CECR2, ANOS1, GPR143, CD300E, HTRA4, ACSS3
